Paper: PMC7985097
Source: Rummagene, which extracts columns of genes from supplementary tables. Genes are given as human symbols even where the study used another organism, and not in the table's order.

Column: 10856_2021_Article_6504.nxml--Gene
Caption: the High-Capacity cDNA Reverse Transcription Kit (Applied Bio-systems, Foster City, CA). For expression analysis, **1**  Expression primer sequences and PCR cycle conditionsIntegrin β1ReverseSrcFAKCofilinBMP2Runx2OsterixALPBSPCDK2CDK4p21p15GAPDH
Genes (8): BMP2, CDK2, CDK4, GAPDH, IBSP, MRPL28, PTK2, TCEAL1
